Source: Rummagene, which extracts columns of genes from supplementary tables. Genes are given as human symbols even where the study used another organism, and not in the table's order.

Genes (964): ABAT, ABITRAM, ACAA2, ACAD8, ACADM, ACADSB, ACAT1, ACBD5, ACOT9, ACP1, ACTA1, ACTC1, ACTR10, ACTR8, ACY1, ACYP2, ADH5, ADK, ADPRHL1, ADSL, AFG1L, AGK, AGL, AIFM1, AIG1, AIMP2, AK4, ALAS1, ALDH3A2, ALDH6A1, ALDH7A1, ALDH9A1, ALDOA, ALDOC, ALG14, AMT, AMZ2, ANAPC13, ANKMY2, ANKRD1, ANP32A, ANP32E, ANXA7, AP2M1, AP3S2, AP5M1, APOO, APOOL, APPL1, ARHGAP1, ARHGAP5, ARHGEF9, ARL1, ARL14EP, ARL6IP5, ARPIN-AP3S2, ARPP19, ARV1, ASAH1, ASAH2B, ASB5, ASF1A, ASPH, ATAD1, ATF7IP2, ATP5F1A, ATP5F1B, ATP5F1C, ATP5IF1, ATP5MC1, ATP5MC2, ATP5MC3, ATP5ME, ATP5MF, ATP5MJ, ATP5MK, ATP5PB, ATP5PD, ATP5PF, ATP5PO, ATP6V1C1, ATP6V1D, ATP6V1H, ATPSCKMT, ATRX, ATXN10, B3GNT5, BABAM2, BBS12, BBS9, BCAP29, BCAT2, BCS1L, BEX3, BEX4, BOLA3, BORCS8, BRCC3, BRINP1, BROX, BSG, BTBD1, BZW2, C10orf71, C11orf71, C17orf75, C1orf198, C5orf22, C5orf46, C8orf88, CA3, CACNA2D1, CADM1, CALM3, CAMK2D, CAMTA1, CAPZA2, CASQ1, CASQ2, CAST, CAVIN4, CBR4, CBY1, CCDC141, CCDC43, CCDC90B, CCDC91, CCND2, CCNDBP1, CCSER2, CCT6B, CD151, CD36, CDC23, CDC42EP3, CDCA7L, CELF2, CEP20, CEP63, CFAP263, CFAP61, CFAP68, CFL2, CHCHD2, CHCHD3, CHCHD7, CHMP2B, CHP1, CHRM2, CIBAR1, CIPC, CIRBP, CISD1, CKAP2, CKAP4, CKAP5, CKMT2, CLCN4, CLDND1, CLPX, CLYBL, CMC2, CMC4, CMYA5, CNBP, CNOT7, COG6, COL21A1, COMMD1, COMMD3, COMMD8, COPB2, COPS3, COPS4, COPS8, COQ3, COQ6, COQ9, COX10, COX11, COX15, COX20, COX4I1, COX5B, COX7A1, COX7A2, COX7A2L, COX7B, COX7C, COX8A, COXFA4, CPVL, CRADD, CRBN, CRYM, CSDE1, CSNK2A1, CTBS, CTNNA3, CTNNAL1, CUL5, CUTC, CXADR, CXXC4, CYB5R1, CYCS, CYP2J2, DAND5, DAP3, DBI, DBT, DCAF6, DCAKD, DCBLD2, DCPH1, DCTN3, DCTN6, DCUN1D2, DDAH1, DDO, DECR1, DELE1, DGLUCY, DIABLO, DISC1, DLAT, DLD, DMAC1, DMAC2, DMAC2L, DNAJA2, DNAJC15, DNAJC19, DNAJC28, DOK5, DPH5, DPM1, DRC8, DSC1, DSC2, DST, DSTN, DTNA, DUS2, DUS4L, DUSP3, DZIP3, ECHDC1, ECI2, ECT2L, EFHC2, EFNA5, EHHADH, EID1, EIF1, ENAM, ENO3, ENPP5, EPDR1, ESD, ESF1, ETFA, ETFB, ETV1, EXOG, EXOSC3, EZR, F3, FABP3, FAHD2A, FAM114A2, FAM120AOS, FAM162A, FAM216A, FAM217B, FAM227B, FAM228B, FAM241B, FANCF, FASTKD1, FASTKD2, FASTKD5, FBXO32, FBXO40, FDPS, FECH, FGF1, FGF12, FH, FHL1, FHL2, FILIP1, FITM2, FKBP3, FMR1, FPGT-TNNI3K, FRMD3, FRMD5, FRY, FSD1L, FSD2, FTO, FUNDC1, FXYD1, FYCO1, GABARAP, GABARAPL2, GABRA4, GAPDH, GASK1B, GATB, GATD3, GCDH, GFM2, GHITM, GLRB, GLRX, GM2A, GNG5, GOLGA4, GPI, GPN3, GPNMB, GPR137B, GPR22, GRAMD2B, GRIA3, GRSF1, GSS, GSTK1, GSTO1, GSTZ1, GTF2F2, GTF3C6, GTPBP8, GUF1, GYG1, H2AC15, H2AC6, H2AZ2, HAND1, HARS2, HBS1L, HCCS, HDDC2, HDIP1, HEMK2, HIGD1A, HIRIP3, HIVEP1, HJV, HLTF, HMGCS1, HMGN2, HNRNPU, HOGA1, HSF1, HSPA2, IAH1, IDH3A, IDH3B, IFT22, IFT43, IFT70A, IFTAP, IGSF5, ILDR2, ILK, IMMP1L, IMMT, IMPA1, IMPACT, IMPDH2, ING2, INTS2, IP6K3, ISCA2, ISCU, ITGAE, ITGB1BP2, IVD, JAK2, JAZF1, JKAMP, KBTBD12, KCNA4, KCNE1, KCNJ2, KGD4, KIAA0232, KIF3A, KIF5B, KIF9, KIFAP3, KIFBP, KLHDC2, KLHL12, KLHL3, KLHL31, KLHL38, KLHL7, KNSTRN, KPNA3, KPNA4, KRT8, LACC1, LAMTOR5, LAPTM4B, LARP4B, LDHB, LGALS3BP, LGALS8, LHPP, LIAS, LIMCH1, LIN9, LMO7, LMOD2, LMOD3, LNPEP, LOC102723475, LONP2, LRPPRC, LRRC39, LRRC47, LRRC49, LRRFIP1, LSM5, LYPLAL1, LYRM2, LYRM4, LYRM7, LYRM9, MACF1, MAGED2, MAGOHB, MAIP1, MAP3K20, MAP3K7CL, MAP4, MAPDA, MAPRE2, MASP1, MATR3, MB, MBOAT2, MCCC1, MCCC2, MCEE, MCM4, MCRS1, MDH1, ME1, ME2, MECR, METTL5, MFAP3, MFF, MFN2, MFSD11, MGST3, MIPEP, MITF, MKKS, MLF1, MLLT11, MMUT, MOAP1, MOCS2, MORN2, MPC1, MPC2, MPP7, MPV17, MRFAP1, MRM2, MRPL13, MRPL15, MRPL16, MRPL19, MRPL22, MRPL3, MRPL33, MRPL34, MRPL35, MRPL39, MRPL40, MRPL44, MRPL46, MRPL47, MRPL50, MRPL51, MRPL57, MRPS16, MRPS18C, MRPS22, MRPS28, MRPS30, MRPS33, MRPS35, MRPS7, MRPS9, MRRF, MRS2, MSRB1, MSRB3, MTCH2, MTERF2, MTERF3, MTFMT, MTHFD2L, MTIF2, MTR, MTRES1, MTX2, MYBL1, MYL12A, MYL2, MYL3, MYL4, MYLK3, MYOZ2, NAA30, NAA40, NADK2, NAP1L1, NAP1L3, NAV2, NCAM1, NCKAP5, NDUFA10, NDUFA13, NDUFA3, NDUFA6, NDUFA8, NDUFA9, NDUFAB1, NDUFAF1, NDUFAF3, NDUFAF4, NDUFAF5, NDUFB1, NDUFB3, NDUFB5, NDUFB6, NDUFB8, NDUFC1, NDUFC2, NDUFS1, NDUFS2, NDUFS3, NDUFS4, NDUFS8, NDUFV1, NDUFV2, NEBL, NEDD4L, NEIL2, NES, NEXN, NFU1, NHLRC3, NHSL1, NIBAN1, NICN1, NIPSNAP1, NKIRAS1, NMNAT1, NNT, NPPA, NPR3, NPTN, NSDHL, NT5DC1, NTMT2, NTPCR, NUBPL, NUCB2, NUDT16, NUDT19, NUDT6, NUDT7, NUP37, NUP43, NUP62CL, OARD1, OCIAD1, OGDHL, OLA1, OMA1, OPA1, ORC3, ORC4, OSBPL2, OSGEPL1, OXCT1, OXSM, PACRG, PAIP2, PARD6B, PARK7, PARM1, PATJ, PCCA, PCCB, PCM1, PCMT1, PCMTD1, PCP4, PCTP, PDCD10, PDCL3, PDE4DIP, PDGFC, PDHA1, PDHB, PDK1, PDLIM7, PDP1, PDSS2, PDZD11, PEBP1, PEX11B, PEX3, PFDN4, PFKM, PGAM1, PGAP4, PGK1, PHB1, PHYH, PIGP, PIGT, PIK3R1, PKP2, PLA2G5, PLAAT1, PLCE1, PLEKHA1, PLEKHA2, PLGRKT, PLPBP, PLXNA4, PMPCB, PNKD, PNPLA4, PNPO, POLR2M, POLR3B, POP4, POPDC3, POSTN, PPA2, PPARGC1A, PPCS, PPFIBP1, PPP1CB, PPP1R12A, PPP1R1C, PPP1R3A, PPP2R1A, PPP2R3A, PRDX2, PRDX3, PRDX5, PREPL, PRKAA2, PRKAB2, PRKAG1, PRKAR1A, PRKAR2B, PRNP, PRORP, PSMC1, PSMC2, PSMC5, PSMC6, PSMD14, PSMD6, PSMD8, PSME3IP1, PSMF1, PTCD2, PTCD3, PTGES3L, PTGFRN, PTGR2, PTPN11, PTPN20, PWWP3B, PXDNL, R3HDM2, RAB21, RAB2A, RAB3IP, RAB5A, RAB9B, RABGAP1L, RABGGTB, RABL3, RAD17, RAD23B, RAD50, RAD51C, RASL11B, RBBP7, RBM18, RBM20, RCHY1, RD3L, REXO2, RGN, RHNO1, RILPL1, RIOK2, RIOK3, RMDN1, RMND5A, RND3, RNF14, RNF146, RNLS, RPAIN, RPL23, RPL31, RPL35A, RPL37A, RPL3L, RPS23, RPS24, RPS27L, RPS29, RRAGD, RTCA, RTN4, RTN4IP1, RUBCN, RWDD2B, RWDD3, RYR2, S100A1, S100A2, SAMD12, SAMD4A, SBDS, SC5D, SCOC, SCP2, SCRN3, SDHB, SDHD, SDK2, SDSL, SEC13, SENP8, SEPTIN2, SERPINB6, SETD9, SFR1, SGCA, SGCD, SGCG, SH3D19, SIRT5, SKA2, SKP1, SLC16A1, SLC16A7, SLC25A11, SLC25A3, SLC25A30, SLC25A4, SLC25A46, SLC25A51, SLC27A6, SLC2A4, SLC30A9, SLC35B1, SLC35F1, SLC51A, SLC67A1, SLIRP, SLITRK4, SLMAP, SMARCA2, SMC2, SMCO1, SMIM20, SMIM30, SMPX, SMU1, SMYD1, SMYD2, SNRPC, SNRPN, SNURF, SORBS2, SORT1, SPAG16, SPHKAP, SPMIP6, SPRYD4, SPX, SRPK2, SRRM4, SSBP1, SSPN, ST3GAL6, ST6GALNAC4, STAM, STAU2, STK33, STOML2, STRIP2, STRN3, STYXL2, SUCLA2, SUMO1, SUOX, SVIL, SYNJ2BP, SYNPO2L, TATDN3, TAX1BP1, TAX1BP3, TBC1D7, TBCA, TCAIM, TECRL, TFB1M, TFDP2, TFRC, THOC7, THSD4, THUMPD3, TIGD7, TIMCC, TIMM17A, TIMM21, TIMM22, TIMM23, TIMM8A, TIMM8B, TMED10, TMED7, TMEM106B, TMEM107, TMEM116, TMEM120A, TMEM144, TMEM177, TMEM182, TMEM230, TMEM242, TMEM258, TMEM263, TMEM80, TMLHE, TNNC1, TNNI3, TNNI3K, TOM1L2, TOMM7, TOMM70, TPD52, TPD52L1, TPM1, TPM3, TPMT, TRAK1, TRAK2, TRDN, TRIM55, TRIM63, TRMT13, TRPT1, TRUB1, TRUB2, TSEN15, TSFM, TSLIG3A, TSPAN12, TSR2, TSTD1, TTC39A, TTC8, TUBA4A, TUBA8, TXLNB, TXNDC9, TXNL1, TYRP1, U2AF1L4, UBA3, UBE2A, UBE2L3, UBE2N, UBE2T, UBL5, UCHL1, UCHL3, UCHL5, UFSP2, UGP2, UNC45B, UQCC1, UQCC5, UQCRC1, UQCRC2, UQCRH, UQCRQ, UROD, USP13, USP28, USP46, VAPA, VAT1L, VBP1, VDAC1, VDAC2, VDAC3, VEZT, VPS37A, VPS45, VRK2, VSNL1, WASHC3, WDPCP, WDR31, WDR73, WIPI1, XIRP2, XK, XPO4, XPR1, XTBD1, YAF2, YEATS4, YPEL5, YWHAE, ZBTB3, ZCCHC17, ZCRB1, ZDHHC4, ZFAND6, ZFP3, ZMYM6, ZNF106, ZNF181, ZNF189, ZNF208, ZNF233, ZNF277, ZNF302, ZNF415, ZNF431, ZNF530, ZNF684, ZNF75A, ZNF844, ZNF883, ZNG1B, ZSCAN5A, ZYG11B
Column: 44321_2025_370_MOESM4_ESM.xlsx-EV2-symbol

Genes (966): ABAT, ABITRAM, ACAA2, ACAD8, ACADM, ACADSB, ACAT1, ACBD5, ACOT9, ACP1, ACTA1, ACTC1, ACTR10, ACTR8, ACY1, ACYP2, ADH5, ADK, ADPRHL1, ADSL, AFG1L, AGK, AGL, AIFM1, AIG1, AIMP2, AK4, ALAS1, ALDH3A2, ALDH6A1, ALDH7A1, ALDH9A1, ALDOA, ALDOC, ALG14, AMT, AMZ2, ANAPC13, ANKMY2, ANKRD1, ANP32A, ANP32E, ANXA7, AP2M1, AP3S2, AP5M1, APOO, APOOL, APPL1, ARHGAP1, ARHGAP5, ARHGEF9, ARL1, ARL14EP, ARL6IP5, ARPIN-AP3S2, ARPP19, ARV1, ASAH1, ASAH2B, ASB5, ASF1A, ASPH, ATAD1, ATF7IP2, ATP5F1A, ATP5F1B, ATP5F1C, ATP5IF1, ATP5MC1, ATP5MC2, ATP5MC3, ATP5ME, ATP5MF, ATP5MJ, ATP5MK, ATP5PB, ATP5PD, ATP5PF, ATP5PO, ATP6V1C1, ATP6V1D, ATP6V1H, ATPSCKMT, ATRX, ATXN10, B3GNT5, BABAM2, BBS12, BBS9, BCAP29, BCAT2, BCS1L, BEX3, BEX4, BOLA3, BORCS8, BRCC3, BRINP1, BROX, BSG, BTBD1, BZW2, C10orf71, C11orf71, C17orf75, C1orf198, C5orf22, C5orf46, C8orf88, CA3, CACNA2D1, CADM1, CALM3, CAMK2D, CAMTA1, CAPZA2, CASQ1, CASQ2, CAVIN4, CBR4, CBY1, CCDC141, CCDC43, CCDC90B, CCDC91, CCND2, CCNDBP1, CCSER2, CCT6B, CD151, CD36, CDC23, CDC42EP3, CDCA7L, CELF2, CEP20, CEP63, CFAP263, CFAP61, CFAP68, CFL2, CHCHD2, CHCHD3, CHCHD7, CHMP2B, CHP1, CHRM2, CIBAR1, CIPC, CIRBP, CISD1, CKAP2, CKAP4, CKAP5, CKMT2, CLCN4, CLDND1, CLPX, CLYBL, CMC2, CMC4, CMYA5, CNBP, CNOT7, COG6, COL21A1, COMMD1, COMMD3, COMMD8, COPB2, COPS3, COPS4, COPS8, COQ3, COQ6, COQ9, COX10, COX11, COX15, COX20, COX4I1, COX5B, COX7A1, COX7A2, COX7A2L, COX7B, COX7C, COX8A, COXFA4, CPVL, CRADD, CRBN, CRYM, CSDE1, CSNK2A1, CTBS, CTNNA3, CTNNAL1, CUL5, CUTC, CXADR, CXXC4, CYB5R1, CYCS, CYP2J2, DAND5, DAP3, DBI, DBT, DCAF6, DCAKD, DCBLD2, DCPH1, DCTN3, DCTN6, DCUN1D2, DDAH1, DDO, DECR1, DELE1, DGLUCY, DIABLO, DISC1, DLAT, DLD, DMAC1, DMAC2, DMAC2L, DNAJA2, DNAJC15, DNAJC19, DNAJC28, DOK5, DPH5, DPM1, DRC8, DSC1, DSC2, DST, DSTN, DTNA, DUS2, DUS4L, DUSP13B, DUSP3, DZIP3, ECHDC1, ECI2, ECT2L, EFHC2, EFNA5, EHHADH, EID1, EIF1, ENAM, ENO3, ENPP5, EPDR1, ESD, ESF1, ETFA, ETFB, ETV1, EXOG, EXOSC3, EZR, F3, FABP3, FAHD2A, FAM114A2, FAM120AOS, FAM162A, FAM216A, FAM217B, FAM227B, FAM228B, FAM241B, FANCF, FASTKD1, FASTKD2, FASTKD5, FBXO32, FBXO40, FDPS, FECH, FGF1, FGF12, FH, FHL1, FHL2, FILIP1, FITM2, FKBP3, FMR1, FPGT-TNNI3K, FRMD3, FRMD5, FRY, FSD1L, FSD2, FTO, FUNDC1, FXYD1, FYCO1, GABARAP, GABARAPL2, GABRA4, GAPDH, GASK1B, GATB, GATD3, GCDH, GFM2, GHITM, GLRB, GLRX, GM2A, GNG5, GOLGA4, GPI, GPN3, GPNMB, GPR137B, GPR22, GRAMD2B, GRIA3, GRSF1, GSS, GSTK1, GSTO1, GSTZ1, GTF2F2, GTF3C6, GTPBP8, GUF1, GYG1, H2AC15, H2AC6, H2AZ2, HAND1, HARS2, HBS1L, HCCS, HDDC2, HDIP1, HEMK2, HIGD1A, HIRIP3, HIVEP1, HJV, HLTF, HMGCS1, HMGN2, HNRNPU, HOGA1, HSF1, HSPA2, IAH1, IDH3A, IDH3B, IFT22, IFT43, IFT70A, IFTAP, IGSF5, ILDR2, ILK, IMMP1L, IMMT, IMPA1, IMPACT, IMPDH2, ING2, INTS2, IP6K3, ISCA2, ISCU, ITGAE, ITGB1BP2, IVD, JAK2, JAZF1, JKAMP, KBTBD12, KCNA4, KCNE1, KCNJ2, KGD4, KIAA0232, KIF3A, KIF5B, KIF9, KIFAP3, KIFBP, KLHDC2, KLHL12, KLHL3, KLHL31, KLHL38, KLHL7, KNSTRN, KPNA3, KPNA4, KRT8, LACC1, LAMTOR5, LAPTM4B, LARP4B, LDHB, LGALS3BP, LGALS8, LHPP, LIAS, LIMCH1, LIN9, LMO7, LMOD2, LMOD3, LNPEP, LOC102723475, LOC102724023, LOC112694756, LOC128706666, LONP2, LRPPRC, LRRC39, LRRC47, LRRC49, LRRFIP1, LSM5, LYPLAL1, LYRM2, LYRM4, LYRM7, LYRM9, MACF1, MAGED2, MAGOHB, MAIP1, MAP3K20, MAP3K7CL, MAP4, MAPDA, MAPRE2, MASP1, MATR3, MB, MBOAT2, MCCC1, MCCC2, MCEE, MCM4, MCRS1, MDH1, ME1, ME2, MECR, METTL5, MFAP3, MFF, MFN2, MFSD11, MGST3, MIPEP, MITF, MKKS, MLF1, MLLT11, MMUT, MOAP1, MOCS2, MORN2, MPC1, MPC2, MPP7, MPV17, MRFAP1, MRM2, MRPL13, MRPL15, MRPL16, MRPL19, MRPL22, MRPL3, MRPL33, MRPL34, MRPL35, MRPL39, MRPL40, MRPL44, MRPL46, MRPL47, MRPL50, MRPL51, MRPL57, MRPS16, MRPS18C, MRPS22, MRPS28, MRPS30, MRPS33, MRPS35, MRPS7, MRPS9, MRRF, MRS2, MSRB1, MSRB3, MTCH2, MTERF2, MTERF3, MTFMT, MTHFD2L, MTIF2, MTR, MTRES1, MTX2, MYBL1, MYL12A, MYL2, MYL3, MYL4, MYLK3, MYOZ2, NAA30, NAA40, NADK2, NAP1L1, NAP1L3, NAV2, NCAM1, NCKAP5, NDUFA10, NDUFA13, NDUFA3, NDUFA6, NDUFA8, NDUFA9, NDUFAB1, NDUFAF1, NDUFAF3, NDUFAF4, NDUFAF5, NDUFB1, NDUFB3, NDUFB5, NDUFB6, NDUFB8, NDUFC1, NDUFC2, NDUFS1, NDUFS2, NDUFS3, NDUFS4, NDUFS8, NDUFV1, NDUFV2, NEBL, NEDD4L, NEIL2, NES, NEXN, NFU1, NHLRC3, NHSL1, NIBAN1, NICN1, NIPSNAP1, NKIRAS1, NMNAT1, NNT, NPPA, NPR3, NPTN, NSDHL, NT5DC1, NTMT2, NTPCR, NUBPL, NUCB2, NUDT16, NUDT19, NUDT6, NUDT7, NUP37, NUP43, NUP62CL, OARD1, OCIAD1, OGDHL, OLA1, OMA1, OPA1, ORC3, ORC4, OSBPL2, OSGEPL1, OXCT1, OXSM, PACRG, PAIP2, PARD6B, PARK7, PARM1, PATJ, PCCA, PCCB, PCM1, PCMT1, PCMTD1, PCP4, PCTP, PDCD10, PDCL3, PDE4DIP, PDGFC, PDHA1, PDHB, PDK1, PDLIM7, PDP1, PDSS2, PDZD11, PEBP1, PEX11B, PEX3, PFDN4, PFKM, PGAM1, PGAP4, PGK1, PHB1, PHYH, PIGP, PIGT, PIK3R1, PKP2, PLA2G5, PLAAT1, PLCE1, PLEKHA1, PLEKHA2, PLGRKT, PLPBP, PLXNA4, PMPCB, PNKD, PNPLA4, PNPO, POLR2M, POLR3B, POP4, POPDC3, POSTN, PPA2, PPARGC1A, PPCS, PPFIBP1, PPP1CB, PPP1R12A, PPP1R1C, PPP1R3A, PPP2R1A, PPP2R3A, PRDX2, PRDX3, PRDX5, PREPL, PRKAA2, PRKAB2, PRKAG1, PRKAR1A, PRKAR2B, PRNP, PRORP, PSMC1, PSMC2, PSMC5, PSMC6, PSMD14, PSMD6, PSMD8, PSME3IP1, PSMF1, PTCD2, PTCD3, PTGES3L, PTGFRN, PTGR2, PTPN11, PTPN20, PWWP3B, PXDNL, R3HDM2, RAB21, RAB2A, RAB3IP, RAB5A, RAB9B, RABGAP1L, RABGGTB, RABL3, RAD17, RAD23B, RAD50, RAD51C, RASL11B, RBBP7, RBM18, RBM20, RCHY1, RD3L, REXO2, RGN, RHNO1, RILPL1, RIOK2, RIOK3, RMDN1, RMND5A, RND3, RNF14, RNF146, RNLS, RPAIN, RPL23, RPL31, RPL35A, RPL37A, RPL3L, RPS23, RPS24, RPS27L, RPS29, RRAGD, RTCA, RTN4, RTN4IP1, RUBCN, RWDD2B, RWDD3, RYR2, S100A1, S100A2, SAMD12, SAMD4A, SBDS, SC5D, SCOC, SCP2, SCRN3, SDHB, SDHD, SDK2, SDSL, SEC13, SENP8, SEPTIN2, SERPINB6, SETD9, SFR1, SGCA, SGCD, SGCG, SH3D19, SIRT5, SKA2, SKP1, SLC16A1, SLC16A7, SLC25A11, SLC25A3, SLC25A30, SLC25A4, SLC25A46, SLC25A51, SLC27A6, SLC2A4, SLC30A9, SLC35B1, SLC35F1, SLC51A, SLC67A1, SLIRP, SLITRK4, SLMAP, SMARCA2, SMC2, SMCO1, SMIM20, SMIM30, SMPX, SMU1, SMYD1, SMYD2, SNRPC, SNRPN, SNURF, SORBS2, SORT1, SPAG16, SPHKAP, SPMIP6, SPRYD4, SPX, SRPK2, SRRM4, SSBP1, SSPN, ST3GAL6, ST6GALNAC4, STAM, STAU2, STK33, STOML2, STRIP2, STRN3, STYXL2, SUCLA2, SUMO1, SUOX, SVIL, SYNJ2BP, SYNPO2L, TATDN3, TAX1BP1, TAX1BP3, TBCA, TCAIM, TECRL, TFB1M, TFDP2, TFRC, THOC7, THSD4, THUMPD3, TIGD7, TIMCC, TIMM17A, TIMM21, TIMM22, TIMM23, TIMM8A, TIMM8B, TMED10, TMED7, TMEM106B, TMEM107, TMEM116, TMEM120A, TMEM144, TMEM177, TMEM182, TMEM230, TMEM242, TMEM258, TMEM263, TMEM80, TMLHE, TNNC1, TNNI3, TNNI3K, TOM1L2, TOMM7, TOMM70, TPD52, TPD52L1, TPM1, TPM3, TPMT, TRAK1, TRAK2, TRDN, TRIM55, TRIM63, TRMT13, TRPT1, TRUB1, TRUB2, TSEN15, TSFM, TSLIG3A, TSPAN12, TSR2, TSTD1, TTC39A, TTC8, TUBA4A, TUBA8, TXLNB, TXNDC9, TXNL1, TYRP1, U2AF1L4, UBA3, UBE2A, UBE2L3, UBE2N, UBE2T, UBL5, UCHL1, UCHL3, UCHL5, UFSP2, UGP2, UNC45B, UQCC1, UQCC5, UQCRC1, UQCRC2, UQCRH, UQCRQ, UROD, USP13, USP28, USP46, VAPA, VAT1L, VBP1, VDAC1, VDAC2, VDAC3, VEZT, VPS37A, VPS45, VRK2, VSNL1, WASHC3, WDPCP, WDR31, WDR73, WIPI1, XIRP2, XK, XPO4, XPR1, XTBD1, YAF2, YEATS4, YPEL5, YWHAE, ZBTB3, ZCCHC17, ZCRB1, ZDHHC4, ZFAND6, ZFP3, ZMYM6, ZNF106, ZNF181, ZNF189, ZNF208, ZNF233, ZNF277, ZNF302, ZNF415, ZNF431, ZNF530, ZNF684, ZNF75A, ZNF844, ZNF883, ZNG1B, ZSCAN5A, ZYG11B
Column: 44321_2025_370_MOESM4_ESM.xlsx-EV2-gene_id

Paper: PMC12905364 (part 1 of 3)
